Source: Rummagene, which extracts columns of genes from supplementary tables. Genes are given as human symbols even where the study used another organism, and not in the table's order.

Genes (26): ID2, ELMOD1, TMEM100, IGFBP5, RGS10, NELL1, THSD4, ELAVL1, GFRA3, PLPP3, DAND5, PTPRR, KCNMA1, ANGPTL4, SPOCK1, BID, VSNL1, UTRN, SAMD9L, USP18, RGS2, CXCR4, SLCO4A1, MPP4, NPY, MAFB
Column: pone.0063862.pdf-1-GeneName

Genes (14): GRM8, ZMAT4, DLK1, CNGA1, RFTN1, NCAM2, SNAI2, YPEL4, KCNJ8, FBP1, ALDH1A3, SERPINF1, CDH11, SMOC1
Column: pone.0063862.pdf-2-GeneName

Genes (40): ALDH1A1, DBH, NKX6-1, SLC6A2, COMT, DNM3, GLI2, NQO1, ADAM23, TLE4, LMX1B, TGFB1, DLK1, SLC6A3, NEUROG2, NFE2L2, ASCL1, FOXA1, DDC, SLC18A2, GLI3, EN1, FOXA2, DRD2, PTS, GLI1, TGFA, PITX3, OTX2, NR4A2, GCH1, NKX2-2, NFE2L3, SHH, VAV3, OTX1, GRM1, TH, MSX1, HMOX1
Column: pone.0063862.s004.xlsx-Table_S1-Unnamed_2
Caption: of each gene. In each reaction 3 pmol of forward and reverse primer (see **Table S1**)  Table S1. Gene validation by qPCR. Validation of microarray results with qPCR expression study of selected genes of interest. For the significantly regulated genes correlation coefficients are indicated between the pattern of array expression and qPCR expression. Sequences of qPCR detection primers forward and reverse are given. Table S2. The full list of significantly regulated genes showing expression differences between RA and noRA treated SH-SY5Y cells as indicated by the microarray analysis. Gene expression changes are given as fold changes between RA treated cells day 8 (D8) and day 1 (D1), between noRA- treated cells D8 and D1, and between RA and noRA treated cells on day 8. The cluster column indicates the cluster number to which the gene is allocated to (refer to Figure S1). Table S3. Ingenuity (IPA) and GO stat analysis of 4 clusters showing the most regulated expression of genes in the time of culture. The set of genes present in each indicated cluster was analyzed by two data bases and significant overrepresentations of gene functions are categorized with a color code: proliferation (red), cell death (blue), neuronal development (green), cellular development (gray) and development (yellow). Apart from the functional groups overrepresented in the specific clusters, p-values along with the number of molecules present in each group are shown in this table. Table S4. List of significantly regulated transcription factors during RA treatment of SH-SY5Y cells. Full list of all regulated transcription factors (TF’s) was composed with an algorithm after BH correction on the data set (see methods) (p value <0.05). Each TF was then investigated regarding its biological function with the relevant Entrez gene summary, GO annotation and IPA gene summary. The regulation pattern fold changes of each gene are indicated between day 1 (D1) and day 8 (D8) in RA and noRA culture conditions and between D8 of RA and noRA culture conditions. Additionally, a cluster number is shown to which each TF is assigned to based on its expression pattern (Figure S1).(XLSX)  Click here for additional data file

Genes (1474): VPS13B, LRRC17, ULK1, MRPL15, ANKRD42, HS3ST2, INF2, COL4A2, SAMD11, SLC25A35, SOX12, SPSB2, DDR1, SLC7A5, LMO7, UCP2, BAK1, HIVEP2, RFPL2, ADAM8, MISO1, CPEB4, CRYBG3, MRPS10, TROAP, LAT2, CABYR, SPRYD4, YPEL4, ZYG11B, PITPNC1, MTMR9, BDKRB2, SAMD4A, SEMA3C, TMEM204, GPRC5C, RET, ASPNAT, CARD9, TMEM117, MBNL3, LST1, FRMD6, GRB14, TFPI2, ST6GALNAC5, COX20, CYGB, DBNDD1, PC, CABLES1, NOX3, SERINC2, PPP1R16B, GUCA1B, CCDC3, SPOCK1, EXTL2, VSNL1, SLC6A15, COL1A1, MAP3K14, NTN4, ISOC1, IMPDH1, CNKSR3, ID2, FRAS1, DNAJB9, CRYBG2, SCML1, CD248, ITGB1BP2, EIF5A, DESI1, C1QL1, GABARAPL2, NRP1, IGFBP5, ITGB1, RPF2, NPY2R, PTPRF, PPIC, SYTL1, MACROD1, CIRBP, TMTC1, NTMT1, KCNQ1, LAMP1, AKT3, TRARG1, NELL2, NELL1, C1orf56, PCDH9, NOTCH2, LARP6, CMTM6, LPCAT2, VPS13D, ROBO3, CLU, MYOZ2, ID3, BEND7, VEZF1, B3GALT4, TMEM42, MICAL2, IRF3, ETFDH, CEP55, RHOBTB2, REEP4, STOML2, RRAS, SH2D5, PPARG, GLDC, ATF5, MLLT11, DMAC1, VGF, SLCO4A1, CDKL5, KDSR, NOC3L, SIPA1L2, ANOS1, FBXO34, DPH2, EFNA4, GNPNAT1, SLIT1, SLC44A5, FOXRED2, ZNF764, BAALC, LYST, LIN7B, MAPK1IP1L, HOXD10, ALDOC, SMIM11, PCDH20, CCDC9, ZRANB1, BLCAP, PPP2R2B, NOL4L, MMP28, NHS, HSD17B11, ARHGAP20, PHB1, BCAT1, CENPP, NECAB1, CEP78, MMP11, SERGEF, ANKRD46, UNC50, SCLY, DBNDD2, COL1A2, PDE4DIP, KCTD12, ANTXR1, RGS20, TPD52, KIAA0408, SUCO, ZBTB20, MYO15A, SDK1, IQCE, PPP1R3C, KLHL24, RGS13, RAX, AFAP1, HSD17B10, MTHFD2, TMC5, GALNT14, PDLIM5, CLCN6, UTRN, FZD5, TPST1, CTSB, TBC1D9, CCDC74B, SDC1, XKR4, ZYG11A, TMEM108, ZFYVE9, CBS, RPH3A, CYC1, NFKBIA, SBSPON, EGR2, CACNB1, SLIT2, WDR12, DUSP5, SORCS2, SVOP, LAMB2, BLOC1S2, BAHCC1, IGF2, GRAMD1C, PPP1R18, ROR1, CORO2A, BTN2A2, RAB31, POLR3D, DDAH1, ZNF521, EIF4A2, FOXJ2, ALDH5A1, POFUT2, LDHA, IGFBP7, CDH24, PPIF, LAMP5, SCRN3, BCL2L13, RHOU, RARA, SEMA5B, FASTKD4, MXRA8, BMP7, PLAT, KCNK1, TYRP1, HSD17B1, PRNP, LRP4, MOSMO, MGARP, PELO, MAGEH1, MATN1, RPL30, ARC, CXCR4, ZBED5, SLAIN2, SAPCD2, RPSA, SSBP2, RBM20, KLHDC8A, SURF6, CNTNAP2, SLC41A2, RFTN1, SLC30A10, STK33, LSAMP, ELAVL4, AIG1, NOLC1, MEF2C, HGSNAT, SH3PXD2A, ADAT2, MUC5B, KLF3, IPO4, EFHD2, EXOSC5, KLHL9, ZNF695, DHODH, WDR4, LRFN2, NDFIP1, TNNI3, RPS3, CADPS, SERPINF1, ADCY7, SLC35F2, IKBKB, AGTPBP1, HOOK1, IL13RA1, SNAI2, PSAT1, PUS7, TBC1D4, CKAP2L, GABARAPL1, SPATS2L, CUZD1, HPRT1, NXPH1, WBP1, RHBDF2, PCDH17, TMEM245, SPRY1, ITM2B, PRCP, IQCK, HCN3, FBXO9, TSN, SLX9, HIP1, BOP1, SETDB2, TDRD7, TCOF1, OSBPL10, ZNRF1, ERO1B, ZFYVE1, ARMCX3, BID, NTHL1, HDDC2, PNMT, ERRFI1, HEBP2, PCOLCE2, SEMA5A, ZCCHC14, E2F5, ZNF503, EYA4, BCL2, PTGR1, GPR155, CRYM, ABCA7, SEMA6D, VCAN, TRIO, SNN, MPPED2, OXNAD1, FGL1, SOHLH1, TUBA4A, FZD1, AIMP2, SSTR2, AP4S1, GLT1D1, SLC19A1, H3-3B, CPLX3, COL16A1, ABI2, TNFAIP1, AQP3, UBE2F, MLPH, ECE2, AGTR1, TLE1, TMEM64, NF1, LRRCC1, SLITRK6, RNF170, CSRNP2, ME3, SLC25A10, EFNB1, GULP1, RUVBL2, CD9, EGLN1, CMC2, PLPP3, DCAF13, CDCA7L, ZNF469, SYNE1, FLAD1, LHFPL2, TM2D3, KCNJ2, ATM, ACTN2, NRCAM, TFAP2B, PLIN5, TSLP, ABTB3, SLC31A1, IL6, MGLL, DKK2, TMEM50A, RNF11, FBXO8, PAF1, GMEB1, TRMT1, SPTSSB, RIDA, FRAT2, LMO4, LAMA1, ADAM23, GFRA3, TRMU, PRKCD, POLR2H, MESP1, RCBTB2, OXCT1, EMC9, ATP2A3, SYT5, MPP4, RGS2, GLRX, CD247, PLD5, TTC9, PPRC1, BMI1, DMRTC1, OR52A1, SCML4, FNDC3B, HES1, GFRA2, SELENOW, PFKFB3, LINGO1, CDH1, INSM2, LAPTM4B, BCAR3, DACH1, BTG2, CHRM2, ABHD16B, ADRB2, CHSY1, LMO1, WIPI1, TJP2, GSC, PLXNC1, TULP4, PON2, CCNDBP1, FUT1, PCDHB14, GNAQ, SALL4, BATF3, SCYL2, NPEPPS, CCM2, RNF103, NANOS1, GRID1, GPATCH1, TGM2, HRH3, BYSL, CENPV, OLA1, TSPAN33, ACADVL, EPHB3, E2F2, DNAJC12, PAQR8, SGK1, SH2B3, TWNK, PDZRN3, EPB41L1, TMEM86A, ARRDC3, STRN, ADI1, CTSA, IGSF8, CCL2, CSGALNACT2, KRT18, PDGFRL, LRCH1, SLC29A1, PDLIM7, TIMM8A, VSTM2A, ECEL1, OTOR, PRKRIP1, MTFR1, EPHA8, KCNN1, IL12B, EXOSC2, DUSP2, TTC39C, MYO9A, ANGPTL4, CYP2J2, CCPG1, OXCT2, RASSF2, ICAM2, LDHC, PTN, ABRAXAS1, DMD, METTL8, KCNG1, SH3GLB1, RERG, CNTROB, SHANK2, TRIM45, SH3D19, MRTFA, PRR16, FOSL2, KCNJ8, ALK, FAM162A, GNL3, CHML, PRMT1, PCDHGA8, NOS2, IMP4, WASF2, FAM222A, CBLN2, RASL10A, PEA15, SMAD3, COL18A1, ST3GAL6, OSBPL5, TMEM100, PWWP2B, NEURL1, KIDINS220, TUBA1C, LAYN, EGR1, GNG11, IFT88, MMAB, UPP1, DRAM1, RRP15, HDGFL3, FTL, SLC25A33, IL17D, PLK2, MPP1, C6orf47, RAI2, FUZ, PSD3, CNIH4, GUCY1B1, PDE2A, ECI1, RSPH1, EMC3, KRT86, RTTN, CFAP53, PIMREG, SP1, DAPK1, MBTPS1, FHL2, RRP1B, SFMBT2, ELMO1, DDX25, RANBP1, CNTN4, ERBB4, SLC38A12, CYB561, AHR, SMCO4, KIF21B, NEDD8, SNX5, ACAT2, RIMKLA, DERL1, MYC, AP1S2, PLPP2, RUFY2, ARSJ, SLC7A11, KIAA0232, SLC35F3, SLC10A4, GRWD1, BLOC1S5, DDC, USP18, FDFT1, RGP1, TRIB2, CAMKV, CAMSAP2, GFPT2, WDHD1, NCOA7, SYNJ2, SLC44A3, PPFIBP1, ANKS6, TPBG, VASN, SLC2A4RG, ZBTB47, SEMA6A, MMP15, CAMK2B, WNT10A, HBP1, CDC42EP3, TRIB1, CCDC28A, TMEM54, ATF3, RABGAP1L, DGKI, DUSP6, PTX3, MCM10, PTPRH, NLRP1, DYSF, ARHGAP6, MAPK14, CRYBB2, CCDC121, POTEE, LRRC73, MYL6, RASL11B, PPP2R5B, MAP4K5, GLCCI1, SRSF1, EAF2, ADAMTS9, CRB1, CDCA8, SDC2, SAMD9L, ZNF473, NEU4, MDK, NFE2L2, CKMT1A, PLXNA2, PTPRR, CPB1, EIF4EBP1, MYCN, ECPAS, MRRF, RNF121, XK, IRS1, ALDH4A1, ZP3, TLN2, NSG1, SYT13, TNS3, SGIP1, NOP16, CASP6, ZMYM6, SYT15, SYNPO2, ODF2L, ITPKA, UGGT1, XYLT1, FMN2, TRAF5, RAB3D, STRIP1, ARHGEF7, C9orf40, FOXN3, LRRC57, SRXN1, CYB5R1, RARB, ARPP19, SLC40A1, CDKN1C, SYT3, BIRC3, PRTFDC1, ADD3, CPNE4, LARS1, SLC41A3, TSPAN4, CREB5, JMJD4, CCBE1, ZDHHC21, MKRN1, LOXL2, DNAJC1, MINDY1, NOP53, OGA, TIPARP, SMOC1, BCAT2, RBPMS, PIF1, RAB2A, APOE, LOX, HK2, AMFR, PAIP1, HECA, KREMEN1, NRSN1, CMTM7, ASIC4, P2RX5, PPFIBP2, LDLRAD4, DRAXIN, CNGA1, ALX3, SREBF2, ARMC9, KLF13, PIK3R3, LGI1, GADD45G, RAB33A, DYNC2I2, AHSG, KIF26A, GATD1, RBBP8, CYFIP2, PEMT, CADM1, IGDCC3, LPAR3, AGMAT, BOLA2, RIMS3, RPS14, CTSC, SCN8A, PIGK, PIWIL4, MRPL3, IRF6, BAMBI, BCAP29, ARHGEF16, SOX13, RECK, SGTB, NOP56, LMTK1, SCHIP1, PDSS1, PEX7, ASTN2, KLF10, ZNF77, SLC31A2, SYNCRIP, NREP, SYNGR2, RAB24, CHD3, SEZ6L, NTRK1, ADAMTSL2, FAM161B, CTSF, HSPA12A, KCNMA1, TERT, FHIT, ZNF385D, RIMBP2, PLPP4, KBTBD11, ZNF641, CEP57L1, BICD1, ELMOD3, PTPRE, TSR1, DUSP16, NUP62CL, CRYL1, SLC27A2, EPB41L5, NAV2, SAT1, DYDC2, NAP1L5, PDE4D, PLAC1, FBXL5, SNX10, KIT, DNAAF5, LRRN1, SPINT2, ELP4, EFEMP2, LTBP3, DBH, RANBP9, ILRUN, MSI2, AFTPH, TMTC4, PUM3, LRRC75A, RAB32, PLAU, PHYHIP, STEAP1, SWI5, PHLDA1, HSPA6, RINT1, PDE4B, DEPP1, E2F1, CTSK, CHRM3, CDC42, SIX6, MYO5B, PLEKHA6, SIN3B, TBXAS1, SLC25A19, THSD7A, ASPHD1, SEPHS1, GCAT, FANK1, PLPPR4, ELMOD1, MMP25, OGFRL1, ICA1, CHST14, MTHFD1L, PPP1R14A, IFITM3, FAR2, DHCR7, PAICS, NTNG2, LYPD1, TNFAIP6, NTRK2, RUSF1, GAS2, ZNF112, LCE3B, TSPAN19, MEX3B, GREM2, NUDT16L1, ZDHHC11, GBF1, ARRB2, ABCA12, C1QTNF4, ADAMTS4, AQP10, CYP26B1, BFSP1, LPAR2, WAC, RPL13, EFNB2, SYNE3, PTPRB, COL4A1, SLC9D1, PLPP1, THRA, RAB43, CBX7, RARRES2, RGMA, ZNF322, SPTBN2, PTPRD, NCOA3, CEP44, EVC, MFSD1, RBP1, RGS10, PRKCE, CRTAC1, EDNRA, ADM, NCBP1, SNX22, HPDL, RHOC, SULF2, TMEM181, SLC29A3, ELAVL1, OLFM3, GEMIN6, ENC1, STC2, PNRC1, MYO5C, PCDHA11, ELAC2, ANXA2, ZNF239, HSPA4L, ADH5, COL23A1, CNTNAP4, EHBP1L1, ZNF471, MGST1, FLRT1, MRPL11, ESRRG, PLCXD3, MELTF, PIKFYVE, ADCY1, RGS5, FAM110D, ABHD11, CGREF1, MRPL23, ADORA2B, PPP2R5A, ZMAT4, CHDH, MFAP4, RRAGC, NEUROG2, PPA1, SNRPA, BZW2, ZFTRAF1, CHST11, CRY2, NME1, ANKRA2, CAMK2D, KCNMB4, TNNT1, KATNAL1, VAV3, MRPL52, ANKIB1, FASN, UGT2B17, BMAL1, CIB1, NPY, DLK1, SMG6, EEF1A2, CRTAP, ULK2, MAP6D1, PGM3, TSPAN5, NDRG2, KIAA1328, CLASP2, FHIP2A, BNIP3L, ISL1, FIZ1, CAMK2N1, F13A1, ATP6V1G1, FZD7, HEXIM1, GLIPR2, SSBP1, RAB42, GOLGA3, CHD9, IFIT2, TOX, RMDN3, NCS1, SYTL3, PCDH7, MAFF, KHNYN, MLLT3, LTK, STEAP3, CRACR2A, TBX2, AJAP1, UNC5D, IL15, PHOX2B, TEAD4, FAM13A, PBX3, RAC3, NOX4, STUB1, IQCN, JPH3, CCDC88C, SOX5, TST, CHST8, ABCA1, IDS, SRA1, SNCAIP, MPP3, SCD5, ELAPOR2, EVA1A, C1orf21, VIM, METTL1, BUB1, CACNG1, TUSC1, HOXD1, FGD2, UBXN8, GMPPA, ELF4, RAC1, BCOR, SOCS5, ADGRG1, TMX4, HDAC5, ABCE1, SLC4A1, HR, PMP22, FRZB, GNB4, SCPEP1, DCXR, SPRY2, ASB3, BCORL1, BANK1, LINGO2, HSPA5, RUNX1, AK5, CHST7, MCUB, BRSK2, SORL1, GJA1, CBR3, MAFG, ARHGEF28, TANC1, LGALS3, KAT6B, DLG3, KLF12, RBMS3, USP20, RRP12, TASOR, PALLD, RUFY3, CDH11, HS6ST2, METTL21A, DRC8, ATRX, PPARD, HTR1E, RUNDC3B, GUCY1A1, ASCL1, LMBRD1, TWIST1, PRRX2, TBX3, FNDC5, USP9X, DPT, KCNA2, NUDT4, ACO1, IFT70A, E2F8, HS3ST5, CEND1, ARHGDIA, ASIC1, THSD4, ANKRD28, IGSF11, GRK3, MAP7, GALNT6, MFNG, EXOSC7, SLC1A2, DISC1, HTR7, OTUD1, KCNK5, PRDM11, TNFSF4, LRRK1, RASL10B, SLC39A8, IKZF2, ARRDC2, TAF10, NRG1, LRRTM1, EBF1, ZC3H11A, GPER1, PLAGL1, MRPS2, COLEC12, TFAP4, PJA2, PMEL, ECHDC1, GPC3, OR8B8, KDM5B, TLX2, DPP6, TMEM51, APBB2, ERI1, ARHGAP28, CCDC40, DNAJB5, TSPAN8, SLC2A1, S100A10, BCS1L, FOXL1, YPEL2, PLCB1, PCGF1, OXGR1, TTC39A, COL13A1, WDR74, OR7E24, EZR, ARHGAP25, MTHFR, BCO2, MAOA, PACSIN1, DGAT2, CHCHD2, SH3BP2, SYK, CA10, RNASEH2C, GLB1, COLEC11, MAPK4, SYT17, RNF213, FBP1, RAB3B, FAM86B1, ALKBH2, ACOT11, KCTD11, INSL3, NPTX1, MEGF6, TPM3, CDKN1B, ZNF556, SERTAD4, HSPE1, SNX21, DACT3, DRC10, BRWD1, PHF21A, SFXN2, XPR1, IGSF21, METRN, NIBAN1, SFRP1, DPYSL3, ID1, PTOV1, CDC20, RFLNB, TMEM97, PPP1R13L, PKIA, JSRP1, WTAP, H2BC12, SLC38A1, SCARB1, LZIC, TRIM14, GRM8, TSHZ3, EBNA1BP2, CFAP184, SORCS1, ATP11A, TNNT2, SYNM, RNF152, BORA, AASDHPPT, GRIA3, SORBS2, ZNF385B, TFB2M, DKK1, LONRF2, LYAR, TLL2, PTEN, RHBDF1, CCDC90B, ADAM19, PTPRA, MAFB, IRS2, DKK3, CHEK1, PPM1D, SLC27A6, SCGN, PPP1R13B, AP1G1, LRRC34, SERPINB9, DLL3, ENOSF1, BNC2, UNC5A, MGP, GNGT1, NR4A3, HSD17B7, KLHL36, MAP3K5, FOS, OTUD5, DUSP26, SMPD3, TNFRSF19, NFS1, LNPEP, EEF2KMT, ZNRD2, CLIP2, KCNJ12, CDKN2C, ADRA2C, ADGRA2, SPSB1, ERCC2, FREM1, IL17RB, NOL3, IL20RA, ALDH1A3, CORO2B, LYSMD2, CALCA, NUDT13, MRAP2, RFPL1, PTPRT, NANS, AARSD1, SMIM29, SPTB, TOM1L1, A1BG, RPRM, SLC32A1, DDX18, BAZ1A, LRP10, BACE1, GDPD5, PTPN18, PACC1, ITGA1, NCAM2, CLSTN3, NUAK1, G3BP2, RBMS1, NSUN7, SNAI1, CRISPLD1, CX3CL1, HMGCL, DENND1A, BORCS7, ISLR2, BTNL2, DHRS3, IL13RA2, NFE2L3, TP53TG3, APC, SSH3, AMOTL1, DUSP10, SLC12A4, ACTG1, EFNA1, ERICH3, UBE3A, SERPINA5, LUM, COMTD1, SHD, EYA1, CNR1, AVIL, UBE2N, TOM1L2, ZNF195, BBS2, BATF2, RGS16, TCERG1L, ATP6AP1, TNC, PRKAR1B, CNNM2, GCC2, TMEM237, MGAT4A, VIP, FSD1, FKRP, ITPR1, SMIM3, RCL1, PIP4P2, MEIOB, SCG2, DNM3, TTLL12, PLEKHA7, PHF19, SLC39A3, EXTL3, BAZ2B, HDHD2, TMEM45B, FUOM, POLR1B, FOXC1, NECTIN1, EIF4G3, CHST15, MAN1A2, RIPK2, ATP23, MDH2, ANO3, NETO2, NANOS3, EGFLAM, SH3BP5L, DAND5, MACF1, DZIP3, ECHDC3, SEZ6L2, AKR1C3, ELN, MSX2, ARPP21, PDGFRA, NOC2L, OSTM1, PCDHB10, CD44, JADE2, PDGFRB, CGNL1, ASB9, AGO4, PLP2, PTAR1, TG, CELF2, FABP5, CCDC126, HNRNPU, DOK4, DOCK1, FAM111A, PODXL, IFRD2, GDF10, PGPEP1, TESC, ARHGAP22, SIX3, RAI14, CRYBA2, SERTAD1, AHNAK, FSTL1, PURG, ZYX, NR2C2AP
Column: pone.0063862.s004.xlsx-Table_S2-Unnamed_2

Genes (94): TNFSF4, ATF3, KLF10, ZNF195, EFHD2, NFKBIA, CGREF1, ZNF77, ZNF473, E2F8, SREBF2, ZNF385D, PBX3, RAX, MEF2C, HBP1, HOXD10, FOXC1, KLF13, CHD3, ZNF556, DZIP3, PHOX2B, CHD9, SCGN, WDHD1, ZDHHC11, TFB2M, VEZF1, ZNF385B, TSHZ3, TCERG1L, NCOA7, PIF1, ID2, ZNRF1, SIN3B, HOXD1, FOXJ2, ZFYVE1, NR4A3, SP1, ZBED5, GMEB1, ZNF641, ZNF112, ZNF503, KLF12, ID1, ZMAT4, ZNF521, ZDHHC21, ZNF764, FOXL1, ZNF239, ZBTB20, NFE2L3, PNRC1, HNRNPU, ZBTB47, ZC3H11A, ZNF695, SIX6, NCOA3, MBTPS1, ZCCHC14, BATF2, ID3, ZRANB1, RUNX1, BAZ1A, SSBP2, ELF4, ZMYM6, E2F2, CRACR2A, ZFYVE9, MSX2, TFAP4, E2F1, ALX3, TLX2, ATF5, SSBP1, NFE2L2, NECAB1, DRC8, PRRX2, FIZ1, TFAP2B, SIX3, E2F5, IKZF2, ISL1
Column: pone.0063862.s004.xlsx-Table_S4-Unnamed_2

Paper: PMC3665836
